Paper: PMC13543435
Source: Rummagene, which extracts columns of genes from supplementary tables. Genes are given as human symbols even where the study used another organism, and not in the table's order.

Column: v1.xml-Table_1-Gene
Genes (7): KLHDC8B, NF1, ATM, TP53, PMS2, BLM, NBN

Column: v1.xml-Table_2-Gene
Genes (10): FASLG, WAS, FAS, CASP10, STXBP2, SH2D1A, ITK, CD27, PRF1, CARD11
